Paper: PMC6296667
Source: Rummagene, which extracts columns of genes from supplementary tables. Genes are given as human symbols even where the study used another organism, and not in the table's order.

Column: pone.0208998.s001.docx-0-Gene_name
Caption: line EndoC-betaH1, which has high expression of GPR44/DP2 (confirmed by qPCR, Fig Ba in **S1 File**)  Supplementary material vs 11.docx: Fig A. Expression of PGD2-related genes in all human islet endocrine cell types. GPR44 (a), DP1 (b), L-PGDS (c), COX1 (d), and COX2 (e). Alpha-cell, n = 886. Beta-cell, n = 309. Delta-cells, n = 114. PP-cells, n = 197. Fig B. Gene expression of PGD2 receptors in rodent and human islets and beta cells. (a) The mRNA expression of GPR44 in rodent islet and beta cell lines were significantly lower compared to human islet and beta cells. (b) mRNA expression of GPR44 and DP1 in rat and human primary islets shows almost undetectable levels of DP1 in human islets. The data were normalized against the expression of the housekeeping gene HPRT for each sample. Fig C. PGD2 potently activates signalling in human beta cells. The natural ligand for GPR44 is PGD2. Since PGD2 is unstable in water solution, 15(R)-15-methyl PGD2 was used in all experiments. The potency for 15(R)-15-methyl PGD2 at the GPR44 receptor was determined using DMR, cAMP and insulin assays. The agonist showed strong potency and good correlation between the assays. A) The DMR signal (Epic) for the PGD2 effect on human beta cells (Endo-βH1) (EC50 = 0.8x10-10M), B) the intracellular cAMP levels (EC50 = 0.6x10-10M) and C) effects on glucose-stimulated insulin secretion (EC50 = 1.2x10-10M) were determined. The curves illustrate one representative experiment for each method. Number of data points/assay were for cAMP and insulin assays 6-plicates and 3-plicates for DMR (Epic). Values shown are mean±SEM. Fig D. Signaling pathway for GPR44 in human beta cells. GPCRs couple to different G-proteins and it is known that GPR44 couple to the Gαi pathway, inhibiting cAMP levels. To establish the signaling pathway in human beta cells, pertussis toxin (PTX) was added to inhibit signaling through Gαi. Using the DMR assay, PGD2 induced a potent effect on the human EndoC-beta cells, while addition of PTX completely blocked the total cell response. This indicate that the major signaling pathway for GPR44 in human beta cells occur through the Gαi pathway. Fig E. AZD1981 dose-response in human beta cell-line (Endo-βH1). AZD1981 in different concentrations induced no significant agonist response in human beta cells while 15(R)-15-methyl-PGD2, which was used as positive control, produced a dose response curve, demonstrating the presence of active GPR44 receptors on the cells. Fig F. Graded Glucose Infusion in T2DM patients. C-peptide assessments at baseline (A), after 3 days treatment (B) or Insulin Secretion Rate (ISR) at baseline (C) and after 3 days treatment. Data are presented as mean ± SD. Fig G. Mixed meal test in T2DM patients with plasma paracetamol assessments after 3 days treatment of AZD1981 or placebo. Data are presented as mean ± SD. Fig H. PK/PD analysis of AZD1981 exposure vs selected PD variable after 3 days treatment. Mixed Meal Tolerance Test and AUC Glucose (0- [...]
Genes (5): PTGS1 PTGDS PTGDR PTGS2 PTGDR2
